Paper: PMC12363384 (part 7 of 22)
Gene lists read by software from the paper's tables and supplementary files (Rummagene). Names were converted to human gene symbols, whatever the organism studied; row order is not kept.

Column: FSB2-39-e70951-s005.xlsx-DS4_7-Unnamed_2
Genes (2284): A2M, AAMDC, AAMP, AARS1, AARSD1, ABCB9, ABCF1, ABHD10, ABHD14B, ABHD16A, ABHD6, ABI1, ABRACL, ABRAXAS2, ACAA1, ACAA2, ACAD11, ACAD9, ACADM, ACADS, ACADSB, ACAT1, ACAT2, ACBD3, ACE2, ACHE, ACLY, ACO1, ACO2, ACOT13, ACOT4, ACP1, ACSF2, ACSL3, ACSL4, ACSS1, ACSS2, ACSS3, ACTA2, ACTL6A, ACTN1, ACTN4, ACTR1A, ACTR1B, ACY1, ADA, ADAMDEC1, ADAMTS1, ADAMTS13, ADAMTS4, ADAR, ADD1, ADD2, ADD3, ADGRE5, ADGRL4, ADH5, ADK, ADPRH, ADRM1, ADSL, AEBP1, AFAP1L2, AFDN, AFG3L2, AFM, AFP, AGAP1, AGO1, AGRN, AHCTF1, AHCY, AHCYL2, AHI1, AHNAK, AHSA1, AIDA, AIF1, AIFM1, AIP, AK2, AK3, AKAP1, AKAP13, AKR1B1, AKR1B10, AKR7A2, AKT2, ALAD, ALB, ALCAM, ALDH16A1, ALDH18A1, ALDH1A1, ALDH1L1, ALDH2, ALDH3A2, ALDH5A1, ALDH7A1, ALDH9A1, ALDOA, ALDOB, ALDOC, ALPL, AMACR, AMBP, AMDHD2, AMH, AMPH, ANGPTL6, ANK2, ANK3, ANKFY1, ANKRD13A, ANP32B, ANP32E, ANXA10, ANXA11, ANXA3, ANXA5, ANXA6, ANXA7, AOC3, AP1B1, AP1G1, AP1M1, AP1M2, AP2A1, AP2A2, AP2B1, AP2M1, AP2S1, AP3B1, AP3D1, AP3M1, APCS, APEH, API5, APIP, APOA2, APOA4, APOB, APOC3, APOE, APOH, APOM, APOO, APP, APPL1, APRT, ARF4, ARFGAP3, ARFIP1, ARGLU1, ARHGAP1, ARHGAP17, ARHGAP45, ARHGDIA, ARHGEF1, ARHGEF19, ARHGEF37, ARHGEF7, ARHGEF9, ARID1A, ARID1B, ARIH1, ARL1, ARL3, ARL8A, ARMC1, ARMC10, ARMCX3, ARPC1A, ARPC1B, ARPC2, ARPC3, ARPC4, ARPC5, ARPC5L, ARPIN, ARPP19, ARSB, AS3MT, ASAH1, ASB18, ASF1A, ASL, ASPH, ASPM, ASPSCR1, ASRGL1, ASS1, ATF7IP2, ATG16L1, ATG3, ATG5, ATL3, ATOX1, ATP1A1, ATP1B1, ATP2A2, ATP2B4, ATP5F1A, ATP5F1B, ATP5MF, ATP5PF, ATP6V1A, ATP6V1H, ATR, ATXN10, AZGP1, BAG2, BAG3, BAG5, BAIAP2, BAIAP2L1, BAK1, BANF1, BAX, BAZ1A, BCAM, BCAP29, BCAP31, BCAS2, BCAT1, BCL2L13, BCL7C, BCLAF1, BGN, BIN1, BLMH, BLOC1S2, BLVRA, BOLA2B, BORCS5, BORCS6, BPNT1, BRD4, BRI3BP, BROX, BSG, BTD, BTF3, BTF3L4, BUB3, BUD31, C1QA, C1QBP, C1R, C2, C3, C4A, C4BPA, C5, C6, C8A, C8B, C9, CA1, CA2, CAB39, CAB39L, CACYBP, CAD, CALD1, CALML5, CALU, CAMK2B, CAND1, CAP1, CAPG, CAPN1, CAPN2, CAPN5, CAPNS1, CAPS, CAPZA1, CAPZA2, CARHSP1, CASC3, CASK, CASP3, CASP6, CASP7, CAST, CAT, CAV1, CAVIN1, CAVIN2, CBFB, CBS, CBX1, CBX3, CBX5, CC2D1A, CCAR1, CCAR2, CCDC110, CCDC124, CCDC22, CCDC25, CCDC43, CCL14, CCS, CCT2, CCT3, CCT4, CCT5, CCT6A, CCT7, CCT8, CD14, CD248, CD34, CD44, CD47, CD5L, CD74, CD81, CD9, CD93, CD99, CDC37, CDC42, CDC42BPB, CDC42EP4, CDC5L, CDH1, CDH11, CDH13, CDH19, CDH5, CDH6, CDK6, CDKN2AIP, CDR2L, CDV3, CEACAM1, CELF2, CENPF, CENPV, CEP170B, CFAP43, CFL1, CFL2, CFP, CGN, CGREF1, CHAMP1, CHD4, CHERP, CHIA, CHID1, CHKB, CHL1, CHMP2A, CHMP4A, CHMP4B, CHORDC1, CHRNE, CIAPIN1, CILP2, CIRBP, CKAP4, CKB, CLASP1, CLCC1, CLEC11A, CLEC3B, CLIC1, CLIC4, CLIP2, CLMN, CLTA, CLTB, CLTC, CLU, CMAS, CMBL, CMTM6, CNDP2, CNN1, CNN2, CNN3, CNOT1, CNOT10, CNOT12, CNOT3, CNPY2, CNPY3, CNRIP1, CNST, CNTN1, COG1, COL11A1, COL11A2, COL14A1, COL18A1, COL1A1, COL1A2, COL21A1, COL2A1, COL3A1, COL4A1, COL6A1, COL6A2, COL6A3, COLEC10, COMMD2, COMMD3, COMMD4, COMMD5, COMMD9, COMP, COPA, COPB1, COPB2, COPS2, COPS4, COPS5, COPS6, COPS7A, COPS7B, COPS8, COPZ2, CORO1B, CORO1C, CORO2B, COTL1, COX15, COX5A, COX5B, COX6A1, COX7B, COXFA4, CP, CPN1, CPNE1, CPSF6, CPSF7, CPT1A, CRABP1, CRACR2B, CRBN, CREM, CRIP2, CRK, CRKL, CRNKL1, CROT, CRYAB, CRYBG1, CRYL1, CRYM, CRYZ, CS, CSAD, CSDE1, CSF1R, CSK, CSN1S1, CSN2, CSPG4, CSRP1, CSRP2, CST3, CSTF1, CSTF3, CTBP1, CTDSP1, CTNNA1, CTNNB1, CTNND1, CTSD, CTSH, CTSS, CTTN, CUL1, CUL3, CUL4A, CUL4B, CUL5, CUTC, CWC15, CXADR, CXCL2, CYB5B, CYB5R3, CYBB, CYBRD1, CYC1, CYFIP1, CYP20A1, CYP39A1, CYRIB, CYTL1, CZIB, DAD1, DAG1, DAP, DARS1, DAZAP1, DBH, DBI, DBN1, DBNL, DBT, DCAF8, DCHS1, DCLK1, DCN, DCPH1, DCPS, DCTN1, DCTN2, DCTN4, DCTN5, DCTN6, DCXR, DDAH1, DDAH2, DDB1, DDHD2, DDI2, DDOST, DDX1, DDX17, DDX19B, DDX23, DDX28, DDX31, DDX3X, DDX42, DDX46, DDX6, DECR1, DEK, DENND10, DENND4C, DENR, DES, DFFA, DGKA, DHDH, DHRS11, DHRS7, DHX29, DHX30, DHX36, DIABLO, DIAPH1, DKC1, DLAT, DLD, DLG1, DLGAP4, DLST, DMD, DNAH8, DNAJA1, DNAJA2, DNAJA4, DNAJB1, DNAJB2, DNAJB4, DNAJB6, DNAJC11, DNAJC8, DNAJC9, DNAL1, DNM1L, DNPEP, DOCK7, DOCK9, DPF2, DPP3, DPP7, DPP9, DPY30, DPYSL2, DPYSL3, DR1, DRG1, DRG2, DSC2, DSG1, DSG2, DSP, DST, DSTN, DTNA, DUSP28, DUSP3, DUT, DYM, DYNC1H1, DYNC1I2, DYNC1LI2, DYNLL2, DYNLT3, ECH1, ECI2, EDC4, EDF1, EEA1, EEF1B2, EEF1D, EEF1E1, EEF1G, EEF2, EFEMP2, EGFR, EGLN1, EHD1, EHD2, EIF2AK2, EIF2B1, EIF2B5, EIF2S2, EIF2S3, EIF3M, EIF4A1, EIF4A2, EIF4B, EIF4E, EIF4E2, EIF4G1, EIF4H, EIF5, EIF5A, EIF5B, ELAVL1, ELMO2, ELOB, ELP1, ELP3, EMD, EMILIN1, EMILIN2, EML1, EML2, EML3, EML4, ENAH, ENDOG, ENO1, ENO2, ENPP1, ENPP4, ENPP5, ENPP6, ENSA, EPB41, EPB41L1, EPB41L2, EPB41L3, EPCAM, EPHB3, EPHX1, EPHX2, EPPK1, EPRS1, EPS15, EPS8, ERAP2, ERBIN, ERGIC1, ERH, ERI3, ERP29, ESD, ESYT1, ETF1, ETFA, ETHE1, EVL, EWSR1, EXOC8, EXOSC6, EXOSC7, EXOSC9, F11, F11R, F13A1, F5, F7, F9, FABP1, FABP3, FABP5, FABP7, FADD, FADS2, FAF1, FAHD2B, FAM107B, FAM114A1, FAM120C, FAM151B, FAM169A, FAM174A, FAM184B, FAM186B, FAM20C, FAM50A, FAP, FARP1, FARSA, FARSB, FASN, FAU, FBL, FBLN2, FBLN5, FBP1, FBXO22, FCGBP, FDPS, FER, FERMT2, FETUB, FGA, FGB, FGD5, FH, FHL1, FHL2, FHL3, FKBP11, FKBP15, FKBP3, FKBP4, FKBP5, FLNA, FLNB, FLNC, FLOT1, FLRT2, FMR1, FN1, FN3KRP, FNDC1, FNTA, FNTB, FOLR1, FOXRED2, FRG1, FSCN1, FTH1, FTL, FUBP1, FUBP3, FUCA1, FUCA2, FUS, FYB2, G3BP2, G6PD, GAA, GABPB1, GAK, GALK1, GALK2, GALM, GALT, GANAB, GAPDHS, GAS6, GATAD2A, GBP1, GBP6, GC, GCLC, GCLM, GDA, GDI2, GEN1, GFRA2, GFUS, GGA1, GGA2, GGCT, GGPS1, GHITM, GIPC1, GIPC2, GIT1, GIT2, GLA, GLB1, GLIPR2, GLO1, GLOD4, GLTP, GLUD1, GLUL, GLYR1, GM2A, GMDS, GMFB, GMPPB, GMPR2, GMPS, GNA11, GNAI1, GNAI2, GNAI3, GNAO1, GNAQ, GNB1, GNB2, GNB4, GNG10, GNG2, GNL1, GNMT, GNPDA1, GNPDA2, GNPNAT1, GNS, GOLGA2, GOLGA4, GOLGB1, GOLM2, GOLPH3, GOPC, GORASP2, GOSR1, GOSR2, GOT1, GOT2, GP2, GPC1, GPD1L, GPD2, GPI, GPS1, GPT2, GPX1, GPX3, GPX7, GRB2, GRHPR, GRN, GRP, GRPEL1, GSDME, GSN, GSPT1, GSR, GSS, GSTA1, GSTA2, GSTA4, GSTM3, GSTM4, GSTT1, GTF2A2, GTF2F2, GTPBP4, GUSB, GXYLT1, GYG1, GYS1, H1-0, H1-10, H1-3, H1-4, H2BC21, HAAO, HADHB, HAGH, HBB, HCCS, HCFC1, HCLS1, HDAC2, HDAC7, HDDC3, HDGF, HDGFL2, HDGFL3, HDHD2, HDHD3, HDLBP, HEBP1, HEBP2, HERC4, HEXIM1, HGFAC, HGS, HIBADH, HIBCH, HIF1AN, HIKESHI, HINT2, HMBS, HMCN1, HMGA1, HMGCL, HMGCS1, HMGN5, HMOX1, HMOX2, HNMT, HNRNPA1, HNRNPA2B1, HNRNPA3, HNRNPAB, HNRNPC, HNRNPD, HNRNPDL, HNRNPH1, HNRNPH3, HNRNPL, HNRNPLL, HNRNPM, HNRNPR, HNRNPU, HNRNPUL2, HOOK3, HP1BP3, HPCAL1, HPRT1, HPX, HRG, HS1BP3, HSBP1, HSCB, HSD17B4, HSDL2, HSPA2, HSPA4, HSPA4L, HSPA6, HSPA9, HSPB6, HSPB7, HSPD1, HSPE1, HSPG2, HSPH1, HTATIP2, HTATSF1, HUWE1, HYI, HYOU1, IAH1, IARS2, IDE, IDH2, IDH3A, IDH3B, IDI1, IER3IP1, IFIT3, IFIT5, IGBP1, IGDCC4, IGFBP2, IGFBP3, IGFBP4, IGFBP5, IGFBP6, IGFBP7, IGL, ILF2, ILF3, ILKAP, IMMT, IMPDH2, IMPG2, INO80D, INPP1, INPP5K, IPO4, IPO5, IPO7, IPO8, IPO9, IQGAP1, IQGAP2, IRF2BP2, IRF2BPL, ISCU, ISLR, ISOC1, IST1, ITGA6, ITGB1, ITGB4, ITIH1, ITIH2, ITIH4, ITPA, ITPKA, ITPKB, IVD, IWS1, JCHAIN, JPT2, JUP, KARS1, KCTD12, KDM1A, KHDRBS1, KHK, KIAA1217, KIAA1958, KIF13B, KIF2A, KIF5B, KLC1, KLC2, KLHL3, KNG1, KPNA3, KPNA4, KPNB1, KRT10, KRT18, KRT19, KRT31, KRT7, KRT75, KRT83, KRT85, KTN1, KYAT1, L3HYPDH, LAMA4, LAMA5, LAMB1, LAMB2, LAMC1, LAMP1, LAMP2, LAMTOR1, LAMTOR3, LAMTOR4, LAMTOR5, LANCL1, LANCL2, LAP3, LARP7, LARS1, LASP1, LBP, LCAT, LCMT1, LCP1, LDHA, LDHB, LEMD2, LEO1, LGALS1, LGALS3, LGALS3BP, LGALS9, LHPP, LIMA1, LIMS1, LIMS2, LIN7C, LLGL1, LMAN1, LMAN2, LMCD1, LMNA, LMNB1, LMNB2, LMO7, LMOD1, LONP1, LPCAT1, LPP, LRBA, LRG1, LRIG3, LRP1, LRP2, LRPAP1, LRRC47, LRRC57, LRRC59, LRRFIP1, LRRFIP2, LRRK1, LSAMP, LSM2, LSM3, LSM6, LSM7, LSM8, LSP1, LTA4H, LTBP4, LTF, LUC7L, LUC7L2, LUC7L3, LUZP1, LXN, LYPLA1, LYPLAL1, LZIC, LZTFL1, MACF1, MACROH2A1, MAD1L1, MAGED2, MAN2C1, MANBA, MAP1S, MAP2, MAP2K1, MAP2K2, MAP3K20, MAP4, MAP7, MAPK3, MAPK9, MAPRE1, MAPRE3, MARCKSL1, MARS1, MASP1, MASP2, MAT2A, MAT2B, MATR3, MBL2, MBLAC1, MBNL1, MBOAT2, MCAM, MCCC1, MCCC2, MCM2, MCM3, MCM6, MCU, MDH1, MDH2, MDK, ME1, ME2, MECP2, MECR, MEF2D, MEGF10, MELTF, MEMO1, MEPCE, MET, METAP2, METTL26, MFAP1, MFAP5, MFF, MGAM2, MGST1, MGST3, MIA2, MIA3, MID1, MIF, MLEC, MMRN2, MMS19, MOB1A, MOV10, MPHOSPH10, MPI, MPP1, MPPED2, MPST, MRC2, MRI1, MRPL12, MRPS18A, MSH2, MSI2, MSN, MSRA, MSRB3, MTAP, MTDH, MTHFD1, MTHFR, MTPN, MTREX, MTX1, MUSTN1, MVD, MVP, MX1, MXRA7, MXRA8, MYBBP1A, MYCBP, MYDGF, MYEF2, MYH10, MYH11, MYH14, MYH9, MYL6, MYL9, MYO18B, MYO6, MYOC, MYT1L, NAA15, NAA25, NACA, NAE1, NAGA, NAGK, NAMPT, NANS, NAP1L1, NAP1L4, NARS1, NASP, NCAM1, NCBP1, NDRG1, NDRG2, NDRG4, NDUFA10, NDUFA2, NDUFA6, NDUFA9, NDUFB11, NDUFB3, NDUFC2, NDUFS2, NDUFS4, NDUFS5, NDUFV1, NDUFV3, NECAP1, NECTIN1, NECTIN2, NECTIN3, NEDD8, NELFB, NELL2, NES, NEXN, NF2, NFIA, NFIC, NFKB1, NGLY1, NHERF2, NHLRC2, NHLRC3, NIBAN1, NIBAN2, NID2, NIF3L1, NIPSNAP3A, NIT2, NKTR, NKX2-2, NLE1, NLRP1, NME2, NME3, NMRAL1, NNT, NOLC1, NOP14, NOP16, NOP2, NOP58, NOTCH1, NOTCH2, NOTCH3, NPC2, NPEPPS, NPL, NPLOC4, NPM1, NPNT, NQO1, NQO2, NRAS, NRBP1, NRCAM, NRP2, NSDHL, NSF, NSFL1C, NSUN2, NT5C2, NTAN1, NUBP1, NUCB1, NUCB2, NUCKS1, NUDC, NUDCD1, NUDCD3, NUDT1, NUDT12, NUDT15, NUDT16, NUDT5, NUDT9, NUMA1, NUP133, NUP214, NUP37, NUP43, NUP50, NUP88, NUP93, NUP98, NUTF2, NXN, NXT2, OARD1, OAT, OCIAD2, OCLN, ODF2, OGA, OGDH, OGFR, OIT3, OLA1, OLFML1, OLFML3, OPA1, OSBP, OSBPL8, OSGEP, OSTF1, OTUB1, OXCT1, OXR1, OXSR1, P4HB, PA2G4, PAAF1, PABPC4, PACS1, PACSIN2, PAF1, PAICS, PAIP1, PAK1, PAK2, PALLD, PALM, PANK4, PAPSS1, PARK7, PARN, PARP1, PARVA, PARVB, PAWR, PBDC1, PBXIP1, PC, PCBD1, PCBP1, PCBP2, PCCA, PCCB, PCDH1, PCDHGC3, PCID2, PCK2, PCMT1, PCNA, PCNP, PCP4, PCP4L1, PCYT1A, PDAP1, PDCD10, PDCD4, PDCD5, PDCD6, PDCD6IP, PDCD7, PDCL3, PDE12, PDE2A, PDGFRA, PDGFRB, PDHA1, PDHB, PDIA4, PDIA6, PDLIM1, PDLIM3, PDLIM4, PDLIM5, PDS5A, PDS5B, PDXDC1, PEA15, PEBP4, PEF1, PELP1, PENK, PEPD, PEX14, PFAS, PFDN1, PFDN2, PFDN4, PFDN5, PFDN6, PFKFB2, PFKL, PFKM, PFKP, PFN1, PFN2, PGAM1, PGD, PGK1, PGLS, PGLYRP1, PGLYRP2, PGM1, PGM2, PGM2L1, PGM3, PGM5, PGP, PGR, PGRMC1, PGRMC2, PHB2, PHF2, PHF5A, PHGDH, PHYHD1, PI16, PIK3AP1, PIP4P1, PITPNA, PITPNB, PKD2L2, PKM, PLAA, PLBD1, PLBD2, PLCD1, PLCH1, PLEC, PLEKHA4, PLEKHA5, PLEKHO2, PLG, PLIN4, PLRG1, PLS1, PLS3, PLTP, PLVAP, PLXDC1, PLXDC2, PLXNB2, PML, PMM2, PMPCA, PNN, PNPO, POLR1G, POLR2A, POLR2E, POLR2F, POLR2G, POLR2H, PON1, POSTN, PPA2, PPAT, PPIA, PPIB, PPIE, PPIH, PPIL1, PPIL3, PPIL4, PPM1A, PPM1H, PPP1CA, PPP1CB, PPP1CC, PPP1R12A, PPP1R14A, PPP1R18, PPP1R1B, PPP1R9B, PPP2CA, PPP2CB, PPP2R1A, PPP2R2A, PPP2R5A, PPP2R5E, PPP3CA, PPP4C, PPP4R3B, PPP6C, PPT1, PPWD1, PRCP, PRDX1, PRDX2, PRDX5, PREB, PREP, PRG4, PRKACA, PRKACB, PRKAG2, PRKAR1A, PRKAR2A, PRKAR2B, PRKCSH, PRKG1, PROS1, PRPF19, PRPF3, PRPF38A, PRPF4, PRPF40A, PRPF6, PRPS1, PRPS1L1, PRPS2, PRPSAP1, PRRC1, PRRC2C, PSAP, PSAT1, PSMA1, PSMA2, PSMA3, PSMA4, PSMA5, PSMA6, PSMA7, PSMB1, PSMB2, PSMB3, PSMB4, PSMB5, PSMB6, PSMB7, PSMB8, PSMB9, PSMC2, PSMC3, PSMC6, PSMD1, PSMD10, PSMD11, PSMD12, PSMD13, PSMD14, PSMD3, PSMD4, PSMD5, PSMD6, PSMD7, PSMD8, PSMD9, PSME1, PSMG1, PSMG2, PSPC1, PSPH, PTBP1, PTER, PTGDS, PTGES3, PTGFRN, PTGR1, PTGR2, PTK2, PTK7, PTMA, PTMS, PTPN1, PTPN11, PTPN2, PTPN23, PTPRF, PTRHD1, PUDP, PURA, PURB, PYGB, PYGL, PYGM, QDPR, QKI, QNG1, QPRT, RAB10, RAB11B, RAB14, RAB18, RAB1A, RAB1B, RAB21, RAB22A, RAB23, RAB25, RAB2A, RAB35, RAB3GAP2, RAB5A, RAB5B, RAB6A, RAB8A, RAB8B, RAB9A, RABEP1, RABEP2, RABEPK, RABGAP1, RABGGTB, RAC2, RAD23A, RAD23B, RAD50, RAI14, RALA, RALB, RALGPS1, RALY, RAN, RANBP1, RANBP3, RANGAP1, RAP1A, RAP1B, RAP1GDS1, RAP2C, RAVER1, RBBP4, RBBP5, RBBP7, RBM10, RBM12, RBM14, RBM15, RBM17, RBM22, RBM25, RBM3, RBM39, RBM44, RBM8A, RBMX, RBP1, RBX1, RCC1, RCC2, RCN1, RCN2, RCN3, RCOR1, RDH11, RDX, RECK, REEP5, RELA, RELN, REPS1, RET, REV3L, REXO2, RFTN1, RFX5, RGS10, RHOG, RIC8A, RIDA, RIMOC1, RNF17, RNF213, RNF7, RNH1, RNMT, RNPEP, RNPS1, RO60, ROCK1, RPA1, RPA2, RPE, RPL10A, RPL11, RPL12, RPL13, RPL13A, RPL15, RPL17, RPL18A, RPL19, RPL21, RPL23, RPL24, RPL26, RPL27, RPL28, RPL29, RPL3, RPL30, RPL32, RPL34, RPL37, RPL37A, RPL38, RPL4, RPL6, RPL7, RPL7A, RPL8, RPL9, RPLP0, RPLP2, RPN1, RPN2, RPRD1B, RPS10, RPS11, RPS13, RPS14, RPS15, RPS15A, RPS16, RPS18, RPS19, RPS2, RPS20, RPS21, RPS24, RPS25, RPS26, RPS27, RPS27A, RPS27L, RPS28, RPS3, RPS4X, RPS5, RPS6, RPS7, RPS9, RPSA, RRAS, RRBP1, RRM1, RRP12, RRP9, RSL1D1, RSRC2, RSU1, RTCB, RTF1, RTN3, RTN4, RUFY1, RUVBL1, RUVBL2, RWDD1, S100A11, S100A14, S100A16, S100A2, S100A8, S100B, SAE1, SAFB, SAFB2, SAMM50, SAP18, SAPCD2, SAR1A, SARNP, SBDS, SCARA5, SCARB2, SCFD1, SCIN, SCLY, SCN4A, SCO1, SCP2, SCRIB, SCRN1, SCRN3, SCUBE3, SDC2, SDC4, SDCBP, SDE2, SDHA, SDHB, SDHD, SEC22B, SEC23A, SEC23B, SEC24C, SEC24D, SEC31A, SEC61B, SEC62, SELENBP1, SELENOP, SEMA3C, SEMA4D, SEMA5A, SEMA7A, SEPHS1, SEPTIN10, SEPTIN11, SEPTIN5, SEPTIN6, SEPTIN7, SEPTIN8, SEPTIN9, SERBP1, SERPINA10, SERPINA11, SERPINA5, SERPINB1, SERPINB12, SERPINB5, SERPINB6, SERPINH1, SESN3, SET, SETD7, SF1, SF3A1, SF3A2, SF3A3, SF3B1, SF3B2, SF3B3, SF3B4, SF3B5, SFPQ, SFRP4, SGCD, SGTA, SH3BGRL, SH3BGRL2, SH3BGRL3, SH3D19, SH3GL1, SH3GLB1, SH3GLB2, SH3PXD2B, SHFL, SHMT2, SHPK, SHTN1, SIAE, SIN3A, SIPA1, SIRPA, SIRT2, SIRT3, SIRT5, SKIC2, SKIC8, SLC25A1, SLC25A10, SLC25A12, SLC27A6, SLC44A2, SLK, SLMAP, SLTM, SMAP1, SMARCA1, SMARCA4, SMARCA5, SMARCB1, SMARCD2, SMARCE1, SMC3, SMPDL3A, SMS, SMU1, SMUG1, SMYD5, SNAP23, SND1, SNF8, SNRNP200, SNRPA, SNRPA1, SNRPB, SNRPB2, SNRPC, SNRPD1, SNRPD2, SNRPF, SNRPG, SNTB2, SNX1, SNX12, SNX18, SNX2, SNX3, SNX5, SNX6, SOD1, SOD3, SORBS1, SORBS2, SORBS3, SORD, SOX17, SP3, SPAG9, SPARCL1, SPART, SPATS2, SPCS2, SPCS3, SPG21, SPINK5, SPINT1, SPO11, SPP1, SPR, SPRYD4, SPTAN1, SQOR, SQSTM1, SRA1, SRC, SRGN, SRI, SRM, SRP19, SRP68, SRP72, SRP9, SRPK2, SRRM1, SRRM2, SRSF1, SRSF11, SRSF4, SRSF5, SRSF6, SSB, SSC5D, SSH3, SSRP1, ST13, STAB1, STAG1, STAMBP, STAT1, STAT3, STAU1, STIM1, STIP1, STK24, STMN1, STOM, STRAP, STRBP, STRN, STRN3, STT3A, STUB1, STX12, STX18, STX4, STX6, STXBP2, SUB1, SUCLG1, SUGT1, SUMO1, SUMO3, SUN2, SUOX, SUPT16H, SUPT5H, SUPT6H, SUSD1, SVIL, SWAP70, SYCE2, SYNCRIP, SYNE1, SYNE2, SYNGR2, SYNM, SYNPO2, SYPL1, SZRD1, TACC1, TACSTD2, TAF15, TAGLN2, TALDO1, TAP1, TARDBP, TATDN1, TAX1BP3, TBC1D17, TBC1D20, TBC1D24, TBC1D4, TBCA, TBCD, TBL1XR1, TBL2, TCERG1, TCOF1, TCP11L2, TDRD9, TERF2, TES, TEX264, TFRC, TG, TGFB1I1, TGFBR3, TGM1, TGM2, THBS1, THBS2, THBS4, THRAP3, THTPA, THUMPD1, THY1, THYN1, TIA1, TIAL1, TIE1, TIMCC, TIMM9, TIMP1, TIMP2, TIPRL, TJP1, TJP2, TKFC, TKT, TLE1, TLN1, TLN2, TM9SF2, TMED3, TMED7, TMED9, TMEM123, TMEM167A, TMEM263, TMEM68, TMEM87A, TMOD1, TMOD3, TMPO, TMSB10, TMX3, TMX4, TNC, TNFAIP8, TNPO3, TNS2, TNS3, TNXB, TOLLIP, TOM1, TOMM20, TOP1, TOP2B, TOR1A, TOR1AIP1, TP53BP1, TP53RK, TPD52, TPD52L1, TPD52L2, TPI1, TPM1, TPM2, TPM3, TPM4, TPMT, TPP1, TPP2, TPPP3, TPRKB, TPT1, TRA2A, TRAPPC3, TRAPPC8, TRIM2, TRIM25, TRIM28, TRIM33, TRIM35, TRIP10, TRIP11, TRIP12, TRNT1, TSC22D1, TSG101, TSLIG3B, TSN, TSNAX, TSSK4, TST, TSTD1, TTC1, TTC38, TTLL12, TUBA1C, TUBB, TUBB1, TUBB2A, TUBB4B, TUBB6, TUFM, TWF1, TWF2, TXN, TXNDC12, TXNDC5, TXNL1, TXNRD1, U2AF1, U2AF2, U2SURP, UAP1, UBA1, UBA3, UBA6, UBAC2, UBAP2L, UBE2A, UBE2D4, UBE2G1, UBE2H, UBE2I, UBE2L3, UBE2N, UBE2O, UBE2R2, UBE2V1, UBE2V2, UBE2Z, UBE4A, UBE4B, UBFD1, UBL5, UBL7, UBLCP1, UBR1, UBR4, UBXN11, UBXN7, UCHL1, UCHL3, UFD1, UFL1, UFM1, UGP2, UGT1A1, UMPS, UNC45A, UNC5D, UPF1, UPP1, UQCR10, UQCRB, UQCRC1, UQCRC2, UQCRFS1, UQCRH, UROD, USP14, USP21, USP35, USP39, USP4, USP47, USP5, USP7, USP8, USP9X, UTRN, VAMP8, VAPA, VARS1, VASP, VAT1, VAT1L, VCAM1, VCAN, VCL, VCP, VDAC1, VDAC2, VIM, VIRMA, VKORC1, VNN1, VPS25, VPS26A, VPS26C, VPS29, VPS35, VPS36, VPS4B, VTI1B, VTN, VWF, WASF2, WASHC2A, WASL, WBP11, WBP2, WDFY1, WDR1, WDR12, WDR18, WDR73, WFDC2, WFS1, WTAP, WWP1, XDH, XPNPEP1, XPO1, XRCC1, XRCC4, XRCC5, XRCC6, XRN2, YBX3, YIF1B, YKT6, YLPM1, YME1L1, YTHDC1, YTHDF3, YWHAB, YWHAE, YWHAG, YWHAH, YWHAZ, YY1, ZC3H13, ZC3H15, ZC3H18, ZC3H4, ZFP91, ZFPL1, ZFR, ZNF207, ZNF428, ZNF638, ZNF706, ZNRD2, ZRANB2, ZYX

Column: FSB2-39-e70951-s005.xlsx-DS4_9-Unnamed_2
Genes (839): AAK1, AAMDC, ABCB9, ABCF1, ABRACL, ACAA1, ACAA2, ACAD9, ACADM, ACAT1, ACAT2, ACHE, ACO2, ACOT8, ACOX1, ACSL3, ACSL4, ACSL6, ACSS3, ACTA2, ACTN1, ACTN4, ADAMTS4, ADD3, ADGRL4, AGL, AHCYL2, AHSA1, AIDA, AK2, AKAP8L, AKR1A1, AKR1B1, AKR1B10, ALAD, ALDH18A1, ALDH1A1, ALDH1A3, ALDH1L1, ALDOA, ALDOC, ALPL, ANKRD17, ANP32E, ANXA5, ANXA6, AP1B1, AP1G1, AP1S1, AP2B1, AP2S1, APEH, API5, APMAP, APOM, APRT, ARF4, ARGLU1, ARHGDIA, ARHGEF1, ARHGEF12, ARID1A, ARL8A, ARPC1A, ARPC1B, ARPC2, ARPC3, ARPC4, ARPC5, ARPC5L, ASAH1, ASB18, ASL, ASPM, ATG16L1, ATG5, ATL3, ATP1A1, ATP2A2, ATP5F1B, ATP5MF, ATR, AXL, BAG2, BANF1, BCAP31, BCAT1, BCL2L13, BLMH, BSG, BZW1, C1QBP, C4A, CA8, CAB39, CACYBP, CALML5, CALU, CAND1, CAPG, CAPN1, CAPNS1, CAPS, CAPZA1, CASK, CAST, CAT, CAVIN2, CBX3, CBX5, CC2D1A, CCDC91, CCT2, CCT4, CCT5, CCT6A, CCT7, CD81, CDC37, CDC42, CDC5L, CDH1, CDH19, CDV3, CFAP43, CFL1, CHKB, CHMP4B, CHORDC1, CKB, CLIC1, CLIC4, CLIC6, CLTA, CLTB, CLTC, CMAS, CMBL, CNDP2, CNN3, CNOT1, CNOT12, CNP, COL14A1, COL4A1, COL6A1, COMMD2, COPB2, COPS4, CORO1C, COTL1, COX5B, CPT2, CRELD2, CRKL, CROT, CRYBG1, CS, CSDE1, CSRP2, CTBP1, CTNNA1, CTSB, CTSD, CTSH, CTSL, CTSS, CTSZ, CTTN, CUL1, CUL4B, CXADR, CYB5R3, CYBB, CYFIP1, CYP27A1, CZIB, DARS1, DBI, DCTN2, DCXR, DDAH1, DDB1, DDX1, DDX23, DDX28, DDX31, DDX41, DDX42, DDX6, DFFA, DHDH, DIABLO, DIAPH1, DLAT, DLG1, DLST, DMD, DNAH8, DNAJA1, DNAJA2, DNAJB2, DNAJB4, DNAJB6, DNM1L, DNPEP, DOCK7, DPP7, DPYSL2, DR1, DSG2, DUSP28, DUT, DYNC1I2, DYNLL2, EDF1, EEF1D, EEF1E1, EEF1G, EEF2, EGFLAM, EHD2, EIF2B5, EIF2S2, EIF3M, EIF4A1, EIF4A2, EIF4B, EIF4E, EIF5, EIF5A, EIPR1, ELAVL1, ELOA, ELOB, EML2, ENO1, ENOSF1, ENPP6, EPB41L2, EPCAM, EPRS1, EPS8, ERBIN, ERH, ERP29, ESYT1, ESYT2, EWSR1, EXOC8, EXOG, F11R, FABP5, FADD, FADS2, FARSB, FASN, FAT1, FAU, FBL, FBLN2, FBP1, FCSK, FH, FHL1, FKBP11, FLII, FLNB, FLRT2, FMR1, FN1, FNDC1, FOLR1, FRY, FSCN1, FTH1, FTO, FUBP1, FUCA1, FUCA2, FUS, G3BP2, G6PD, GAA, GAK, GALK1, GALM, GART, GBP1, GCLM, GDI2, GGPS1, GIT2, GLB1, GLG1, GLO1, GMDS, GMFG, GMPPB, GMPR2, GMPS, GNAI3, GNAO1, GNAQ, GNB1, GNG10, GNG11, GNG2, GNPDA1, GNS, GOLGB1, GOLM2, GORAB, GOT2, GP2, GPD1L, GPI, GPLD1, GPX1, GPX3, GPX7, GRN, GRP, GSPT1, GSTM4, GSTT1, GUSB, GXYLT1, H1-0, H1-3, H1-4, H2BC21, HADH, HCFC1, HDDC2, HDLBP, HEBP1, HEXIM1, HK1, HMGA1, HMGCS1, HMGN5, HMOX2, HNRNPA1, HNRNPA2B1, HNRNPA3, HNRNPAB, HNRNPC, HNRNPD, HNRNPH1, HNRNPM, HNRNPU, HNRNPUL2, HPRT1, HSD17B1, HSPA4, HSPA6, HSPD1, HSPE1, HTATSF1, HUWE1, IDE, IDI1, IGFBP4, ILF2, IMPDH2, ING5, IPO7, ISLR, ISOC1, ITGB4, ITPKA, JCHAIN, JUP, KARS1, KNG1, KPNA4, KPNB1, KRT18, KRT19, KRT3, KRT78, KRT83, KRT85, LAMA2, LAMA4, LAMB2, LAMC1, LAMP1, LAMP2, LAMTOR5, LANCL2, LAP3, LASP1, LBP, LDHA, LDHB, LGALS1, LGALS3, LIMA1, LIN7C, LIPG, LMAN2, LMNA, LMNB1, LMO7, LONP1, LRP2, LRRC59, LSM3, LSM4, LSM6, LSM8, LUC7L, LUC7L3, LUZP1, LY6G6C, LYPLA2, LZIC, LZTFL1, MAP2K1, MAP4, MAPK9, MARCKSL1, MAT2A, MBOAT2, MDH2, MFF, MID1, MIF, MMP2, MOV10, MPPED2, MPRIP, MRC2, MSI2, MSN, MSRA, MTA2, MTHFD1, MTPN, MTREX, MXRA8, MYBBP1A, MYDGF, MYH9, MYL6, MYO1B, MYO1D, NAE1, NAGK, NAMPT, NAP1L1, NASP, NDUFA9, NDUFB4, NDUFB7, NDUFS8, NECTIN3, NES, NF2, NFIC, NID2, NIF3L1, NME2, NME3, NNT, NOP16, NOTCH3, NPC2, NPEPPS, NPLOC4, NPM1, NQO1, NSFL1C, NT5C2, NTAN1, NUCB1, NUCB2, NUCKS1, NUDT9, NUP214, NUP37, NUTF2, OLFML2A, OSTF1, OTUB1, OXSR1, P4HB, PA2G4, PAAF1, PABPC4, PACSIN2, PAICS, PAIP1, PAK2, PALLD, PAPLN, PARN, PARP1, PCBD1, PCBP2, PCMT1, PCNA, PCYT1A, PDAP1, PDCD4, PDCD6, PDE2A, PDIA4, PDIA6, PEBP4, PFAS, PFDN2, PFKL, PFN1, PGAM1, PGAM2, PGK1, PGLS, PGLYRP1, PGM2, PGM3, PGRMC1, PHGDH, PINLYP, PKD2L2, PKM, PLBD1, PLBD2, PLCH1, PLEC, PLVAP, PLXDC1, PML, PNN, POLR2C, POLR2H, PON1, PPA2, PPCS, PPIB, PPP1CA, PPP2R1A, PPP3CA, PPT1, PRDX1, PRDX5, PRKAR2A, PRKCSH, PRODH, PRPF40A, PSAP, PSMA1, PSMA3, PSMA4, PSMA5, PSMA6, PSMA7, PSMB10, PSMB2, PSMB3, PSMB4, PSMB5, PSMB6, PSMB7, PSMB8, PSMC2, PSMC3, PSMC4, PSMD1, PSMD12, PSMD13, PSMD3, PSMD4, PSMD6, PSME1, PSMG2, PSPH, PTGES3, PTGFRN, PTGR2, PTMA, PTPRD, PTPRF, PTPRU, PUDP, PYGB, QDPR, RAB10, RAB11B, RAB14, RAB25, RAB2A, RAB35, RAB3GAP2, RAB5B, RAB7A, RAB8A, RABEP1, RABIF, RAC2, RAD23A, RAD23B, RAI14, RANBP3, RAP1B, RAP1GDS1, RBBP4, RBBP7, RBM17, RBM25, RBM47, RBM8A, RBX1, RDX, REEP5, RFTN1, RNPS1, RO60, RPL10A, RPL11, RPL12, RPL13, RPL13A, RPL14, RPL15, RPL17, RPL18A, RPL19, RPL23, RPL24, RPL26, RPL27, RPL28, RPL29, RPL3, RPL30, RPL32, RPL37, RPL37A, RPL38, RPL4, RPL6, RPL7, RPL7A, RPL8, RPLP0, RPLP2, RPN2, RPS10, RPS11, RPS13, RPS14, RPS15, RPS16, RPS18, RPS19, RPS20, RPS21, RPS25, RPS27, RPS27A, RPS3, RPS4X, RPS5, RPS6, RPS7, RPS9, RRBP1, RRM1, RTN3, RTN4, S100A14, S100A16, S100B, SAFB, SAMM50, SAP18, SAPCD2, SARNP, SART1, SCIN, SCLY, SCRN1, SDC4, SEC16A, SEC23B, SEC24C, SEC61B, SEC62, SEMA3C, SEMA5A, SEPHS1, SEPTIN11, SEPTIN7, SERBP1, SET, SF3A3, SFN, SFPQ, SH3BGRL, SH3BGRL3, SHMT2, SIAE, SIRPA, SKIC3, SLC25A10, SLC25A12, SMARCA5, SMARCE1, SMPDL3A, SMPDL3B, SMS, SND1, SNRNP200, SNRPA, SNRPB2, SNRPD1, SNRPE, SNRPG, SNX12, SNX6, SOAT1, SOD3, SPARCL1, SPART, SPO11, SRM, SRP9, SRSF11, SRSF4, SRSF6, SSRP1, ST13, STAMBP, STARD10, STIP1, STK24, STK38L, STMN1, STRBP, STRN3, STX7, STXBP2, SUCLG1, SUGT1, SUMO1, SUMO3, SUPT16H, SUSD1, SYCE2, SYNE1, TAX1BP3, TBC1D17, TBCC, TBL1XR1, TCEA1, TF, TFRC, TGM1, TGM2, THBS1, THBS2, THRAP3, THYN1, TIA1, TIMM13, TIMP1, TIMP2, TJP2, TKT, TMED9, TMEM123, TMOD3, TMPO, TMSB10, TNXB, TOP1, TPD52L2, TPI1, TPM1, TPM3, TPMT, TPP1, TPT1, TRIP10, TSLIG3B, TTC19, TTC38, TUBA1C, TUBB, TUFM, TWF2, TXNL1, TXNRD1, U2AF2, UAP1, UBAC2, UBE2L3, UBE2N, UBE2R2, UBE2Z, UBXN7, UCHL3, UFD1, UNC119B, UQCR10, UQCRC1, UQCRC2, UQCRH, USP21, USP4, USP7, UTRN, VAPB, VASN, VAT1, VDAC1, VDAC2, VIM, VIRMA, VNN1, VPS25, VPS26A, VPS29, WDR1, WFDC2, XDH, YIPF3, YKT6, YWHAB, YWHAE, YWHAG, YWHAH, YWHAZ, ZC3H18, ZNF638, ZRANB2

Column: FSB2-39-e70951-s005.xlsx-DS4_10-Unnamed_1
Genes (981): AAK1, AAMDC, ABCB9, ABCF1, ABRACL, ACAA1, ACAA2, ACAD9, ACADM, ACAT1, ACAT2, ACHE, ACO2, ACOT8, ACOX1, ACSL3, ACSL4, ACSL6, ACSS3, ACTA2, ACTG1, ACTN1, ACTN4, ACTR10, ACTR2, ADAMTS4, ADD3, ADGRL4, ADPRS, AGL, AGO2, AHCYL2, AHSA1, AIDA, AIMP1, AIMP2, AK2, AKAP8L, AKR1A1, AKR1B1, AKR1B10, ALAD, ALDH18A1, ALDH1A1, ALDH1A3, ALDH1L1, ALDOA, ALDOC, ALPL, ALYREF, ANKRD17, ANP32E, ANXA1, ANXA2, ANXA5, ANXA6, AOX1, AP1B1, AP1G1, AP1S1, AP2B1, AP2S1, APEH, API5, APMAP, APOM, APRT, ARCN1, ARF4, ARGLU1, ARHGDIA, ARHGEF1, ARHGEF12, ARID1A, ARL8A, ARPC1A, ARPC1B, ARPC2, ARPC3, ARPC4, ARPC5, ARPC5L, ASAH1, ASB18, ASL, ASPM, ATG16L1, ATG5, ATL3, ATP1A1, ATP2A2, ATP5F1A, ATP5F1B, ATP5F1D, ATP5IF1, ATP5ME, ATP5MF, ATP5PD, ATP6V1B2, ATP6V1G1, ATR, AXL, B4GAT1, BAG2, BANF1, BASP1, BCAP31, BCAT1, BCL2L13, BLMH, BLVRB, BSG, BZW1, C1QBP, C4A, CA8, CAB39, CACYBP, CALML5, CALR, CALU, CAND1, CANX, CAPG, CAPN1, CAPNS1, CAPRIN1, CAPS, CAPZA1, CASK, CAST, CAT, CAVIN2, CAVIN3, CBX3, CBX5, CC2D1A, CCDC91, CCL2, CCT2, CCT4, CCT5, CCT6A, CCT7, CD163, CD81, CDC37, CDC42, CDC5L, CDH1, CDH19, CDV3, CFAP43, CFL1, CHCHD3, CHCHD4, CHKB, CHMP4B, CHORDC1, CKB, CLIC1, CLIC4, CLIC6, CLTA, CLTB, CLTC, CMAS, CMBL, CNBP, CNDP2, CNN3, CNOT1, CNOT12, CNP, COL14A1, COL4A1, COL6A1, COMMD2, COPB2, COPS4, COPZ1, CORO1C, COTL1, COX5B, CPT2, CRELD2, CRKL, CROT, CRPPA, CRYBG1, CS, CSDE1, CSE1L, CSRP2, CTBP1, CTNNA1, CTSB, CTSD, CTSH, CTSL, CTSS, CTSZ, CTTN, CUL1, CUL4B, CXADR, CYB5A, CYB5R3, CYBB, CYFIP1, CYP27A1, CZIB, DARS1, DBI, DBN1, DCTN2, DCXR, DDAH1, DDB1, DDX1, DDX23, DDX28, DDX31, DDX41, DDX42, DDX6, DFFA, DHDH, DIABLO, DIAPH1, DLAT, DLG1, DLST, DMD, DNAH8, DNAJA1, DNAJA2, DNAJB2, DNAJB4, DNAJB6, DNASE2, DNM1L, DNPEP, DOCK7, DPP7, DPYSL2, DR1, DSG2, DTD1, DUSP28, DUT, DYNC1I2, DYNLL2, EDF1, EEF1A1, EEF1D, EEF1E1, EEF1G, EEF2, EGFLAM, EHD2, EIF1, EIF2B5, EIF2S1, EIF2S2, EIF3E, EIF3H, EIF3I, EIF3J, EIF3M, EIF4A1, EIF4A2, EIF4A3, EIF4B, EIF4E, EIF5, EIF5A, EIPR1, ELAVL1, ELOA, ELOB, ELOC, EML2, ENO1, ENOSF1, ENPP6, EPB41L2, EPCAM, EPRS1, EPS8, ERBIN, ERH, ERP29, ERP44, ESYT1, ESYT2, EWSR1, EXOC8, EXOG, EZR, F11R, F13A1, FABP5, FADD, FADS2, FAF2, FAM3C, FARSB, FASN, FAT1, FAU, FBL, FBLN2, FBP1, FCSK, FH, FHL1, FKBP11, FLII, FLNB, FLRT2, FMR1, FN1, FNDC1, FOLR1, FRY, FSCN1, FTH1, FTO, FUBP1, FUCA1, FUCA2, FUNDC2, FUS, G3BP1, G3BP2, G6PD, GAA, GABARAPL2, GAK, GALK1, GALM, GARS1, GART, GATD1, GBP1, GCLM, GDI2, GGPS1, GIT2, GLB1, GLG1, GLO1, GLRX3, GMDS, GMFG, GMPPB, GMPR2, GMPS, GNAI3, GNAO1, GNAQ, GNB1, GNG10, GNG11, GNG2, GNPDA1, GNS, GOLGB1, GOLM2, GORAB, GOT2, GP2, GPD1L, GPI, GPLD1, GPX1, GPX3, GPX7, GRN, GRP, GSPT1, GSTM4, GSTT1, GUK1, GUSB, GXYLT1, H1-0, H1-3, H1-4, H2AZ2, H2BC21, HACD3, HADH, HCFC1, HDDC2, HDLBP, HEBP1, HEXIM1, HK1, HMGA1, HMGB1, HMGB2, HMGCS1, HMGN1, HMGN5, HMOX2, HNRNPA1, HNRNPA2B1, HNRNPA3, HNRNPAB, HNRNPC, HNRNPD, HNRNPH1, HNRNPK, HNRNPM, HNRNPU, HNRNPUL2, HPRT1, HSD17B1, HSP90AB1, HSP90B1, HSPA13, HSPA1B, HSPA4, HSPA5, HSPA6, HSPA8, HSPD1, HSPE1, HTATSF1, HUWE1, IDE, IDH1, IDI1, IGFBP4, ILF2, IMPA1, IMPDH2, ING5, IPO7, ISLR, ISOC1, ITGB4, ITPKA, JCHAIN, JUP, KANK2, KARS1, KNG1, KPNA4, KPNB1, KRT18, KRT19, KRT3, KRT78, KRT83, KRT85, LAMA2, LAMA4, LAMB2, LAMC1, LAMP1, LAMP2, LAMTOR5, LANCL2, LAP3, LASP1, LBP, LDHA, LDHB, LGALS1, LGALS3, LGMN, LIMA1, LIN7C, LIPG, LMAN2, LMNA, LMNB1, LMO7, LONP1, LRP2, LRRC59, LSM3, LSM4, LSM6, LSM8, LUC7L, LUC7L3, LUZP1, LY6G6C, LYPLA2, LZIC, LZTFL1, MAN2B1, MANF, MAP2K1, MAP4, MAPDA, MAPK9, MARCKS, MARCKSL1, MAT2A, MBOAT2, MDH2, MFF, MID1, MIF, MIX23, MMP2, MMUT, MOV10, MPPED2, MPRIP, MRC2, MSI2, MSN, MSRA, MT1A, MTA2, MTHFD1, MTPN, MTREX, MXRA8, MYBBP1A, MYDGF, MYH9, MYL6, MYL9, MYO1B, MYO1D, NAE1, NAGK, NAMPT, NAP1L1, NASP, NDUFA9, NDUFB4, NDUFB7, NDUFS8, NECTIN3, NES, NF2, NFIC, NHERF1, NID2, NIF3L1, NME2, NME3, NNT, NOAZFP, NOP16, NOP56, NOTCH3, NPC2, NPEPPS, NPLOC4, NPM1, NQO1, NSFL1C, NT5C2, NTAN1, NUCB1, NUCB2, NUCKS1, NUDT21, NUDT9, NUP214, NUP37, NUTF2, OLFML2A, OSTF1, OTUB1, OXSR1, P4HB, PA2G4, PAAF1, PABPC1, PABPC4, PACSIN2, PAICS, PAIP1, PAK2, PALLD, PAPLN, PARN, PARP1, PCBD1, PCBP2, PCMT1, PCNA, PCYT1A, PDAP1, PDCD4, PDCD6, PDE2A, PDHX, PDIA3, PDIA4, PDIA6, PEBP4, PFAS, PFDN2, PFKL, PFN1, PGAM1, PGAM2, PGK1, PGLS, PGLYRP1, PGM2, PGM3, PGRMC1, PHGDH, PINLYP, PITHD1, PKD2L2, PKM, PLA2G15, PLBD1, PLBD2, PLCH1, PLEC, PLOD1, PLVAP, PLXDC1, PML, PNN, POLR2C, POLR2H, PON1, PPA1, PPA2, PPCS, PPIB, PPID, PPP1CA, PPP1R7, PPP2R1A, PPP3CA, PPT1, PRDX1, PRDX5, PRKAR2A, PRKCSH, PRODH, PRPF40A, PRXL2A, PSAP, PSIP1, PSMA1, PSMA3, PSMA4, PSMA5, PSMA6, PSMA7, PSMB10, PSMB2, PSMB3, PSMB4, PSMB5, PSMB6, PSMB7, PSMB8, PSMC2, PSMC3, PSMC4, PSMC5, PSMD1, PSMD12, PSMD13, PSMD2, PSMD3, PSMD4, PSMD6, PSME1, PSMG2, PSPH, PTGES3, PTGFRN, PTGR2, PTMA, PTPRD, PTPRF, PTPRU, PUDP, PYGB, QARS1, QDPR, RAB10, RAB11B, RAB14, RAB25, RAB2A, RAB35, RAB3GAP2, RAB5B, RAB7A, RAB8A, RABEP1, RABIF, RAC2, RACK1, RAD23A, RAD23B, RAI14, RANBP3, RAP1B, RAP1GDS1, RBBP4, RBBP7, RBM17, RBM25, RBM47, RBM8A, RBX1, RDX, REEP5, RFTN1, RHOA, RNF114, RNPS1, RO60, RPL10A, RPL11, RPL12, RPL13, RPL13A, RPL14, RPL15, RPL17, RPL18A, RPL19, RPL23, RPL24, RPL26, RPL27, RPL28, RPL29, RPL3, RPL30, RPL32, RPL37, RPL37A, RPL38, RPL4, RPL6, RPL7, RPL7A, RPL8, RPLP0, RPLP2, RPN2, RPS10, RPS11, RPS13, RPS14, RPS15, RPS16, RPS18, RPS19, RPS20, RPS21, RPS25, RPS27, RPS27A, RPS3, RPS4X, RPS5, RPS6, RPS7, RPS9, RRBP1, RRM1, RTN3, RTN4, RTRAF, S100A10, S100A14, S100A16, S100B, S100G, SAFB, SAMM50, SAP18, SAPCD2, SARNP, SART1, SAT2, SCIN, SCLY, SCRN1, SDC4, SEC13, SEC16A, SEC23B, SEC24C, SEC61B, SEC62, SELENOF, SEMA3C, SEMA5A, SEPHS1, SEPTIN11, SEPTIN2, SEPTIN7, SERBP1, SET, SF3A3, SFN, SFPQ, SH3BGRL, SH3BGRL3, SHMT2, SIAE, SIRPA, SKIC3, SKP1, SLC25A10, SLC25A11, SLC25A12, SLC25A3, SLC25A6, SMARCA5, SMARCE1, SMC1A, SMPDL3A, SMPDL3B, SMS, SND1, SNRNP200, SNRPA, SNRPB2, SNRPD1, SNRPE, SNRPG, SNU13, SNX12, SNX6, SOAT1, SOD3, SPARCL1, SPART, SPC24, SPO11, SPON1, SRM, SRP9, SRSF11, SRSF2, SRSF3, SRSF4, SRSF6, SRSF7, SSRP1, ST13, STAMBP, STARD10, STC1, STIP1, STK24, STK38L, STMN1, STRBP, STRN3, STX7, STXBP2, SUCLG1, SUGT1, SULT1A1, SUMO1, SUMO2, SUMO3, SUPT16H, SUSD1, SYCE2, SYNE1, TARS1, TAX1BP3, TBC1D17, TBCC, TBL1XR1, TCEA1, TCP1, TF, TFRC, TGM1, TGM2, THBS1, THBS2, THRAP3, THYN1, TIA1, TIMM13, TIMM8A, TIMP1, TIMP2, TJP2, TKT, TMA7, TMBIM1, TMED10, TMED9, TMEM123, TMOD3, TMPO, TMSB10, TNXB, TOMM70, TOP1, TPD52L2, TPI1, TPM1, TPM3, TPM4, TPMT, TPP1, TPT1, TRIP10, TSLIG1, TSLIG3B, TTC19, TTC38, TUBA1C, TUBB, TUBB4B, TUFM, TWF2, TXNL1, TXNRD1, U2AF2, UAP1, UBA52, UBAC2, UBE2G2, UBE2K, UBE2L3, UBE2N, UBE2R2, UBE2Z, UBXN7, UCHL3, UFD1, UNC119B, UQCR10, UQCRC1, UQCRC2, UQCRH, USO1, USP21, USP4, USP7, UTRN, VAPB, VASN, VAT1, VDAC1, VDAC2, VIM, VIRMA, VNN1, VPS25, VPS26A, VPS29, WDR1, WDR82, WFDC2, XDH, YBX1, YIPF3, YKT6, YWHAB, YWHAE, YWHAG, YWHAH, YWHAZ, ZC3H18, ZNF326, ZNF638, ZRANB2
